Source: Rummagene, which extracts columns of genes from supplementary tables. Genes are given as human symbols even where the study used another organism, and not in the table's order.

Genes (89): RAF1 EP300 JAK2 LAMP3 CAV1 NOC4L IL6 PLK3 CCL3L3 ERBB2 NOP14 PDCD11 TRPV4 NFKBIA PIM1 BIRC5 PLK1 CCL5 SLC6A11 RPS6KB1 NPR1 LAMP1 TLR7 CEBPZ CREB1 BRAF FGFR4 HOXB6 PSEN1 NGFR SMARCD1 IL7 MAPK1 POLR1H MAPK14 NOC3L PAK2 PAK1 TLR2 TAP2 KIF11 MAPKAPK5 GTF2B AQP5 EGFR PIM2 SLC39A1 SLC6A1 NOC2L UBTF IL2 VKORC1 MAPK8 LAMP2 SLC25A10 ETS1 MAPK10 SLC6A4 FLT1 GRK5 OPRM1 FYN GATA1 YY1 TAS2R10 EMG1 BCL2 TRIB1 SLC6A13 AKT1 TAP1 KCNJ1 SGK1 LCK RELA CSF2 MAP2K1 IL4 SMAD2 IL10 CLK3 PIM3 CLN3 LEMD3 IL15 TLR10 GSK3B HCK JUN
Column: pro0019-1312-SD2.xls-Tabelle1-Unnamed_1; pro0019-1312-SD1.xls-Tabelle1-Unnamed_2
Caption: not observe a correlation between lower ΔG values and enhanced expression levels (Supporting Information **Table 3**)

Genes (15): GTF2B YY1 IL4 CSF2 MAPK14 CCL5 TRIB1 IL7 EMG1 MAPK1 IL10 IL6 FYN MAPK8 MAPKAPK5
Column: pro0019-1312.nxml--Unnamed_0
Caption: under native and/or denaturing conditions are shown for 24 candidates of our multi-gene study (**Table III**)  Amount of Protein After IMAC Purification Using 25 wt and Sequence-Optimized Genes for Expression in E. coliNamePim-1Pim-2MAPKAPK5TRIB1FYNMAPK1MAPK14MAPK8EMG1IFN gammaIFN alphaTNF alphaNFKB1aYY1TFIIBKif11CDC2Caveolin 1CSF2IL-4IL-6IL-7IL-10CCL5

Paper: PMC2970903
